Source: Rummagene, which extracts columns of genes from supplementary tables. Genes are given as human symbols even where the study used another organism, and not in the table's order.

Genes (58): XPNPEP2, ALX4, KRT84, SUSD2, FRMPD4, MMRN1, ANGPTL7, ADAM33, PKHD1L1, PTH2R, SNPH, MGARP, AGXT, OR52E6, IGF2BP3, CD300LB, ACSL6, KCNT1, STAB2, OR5AK2, ZSCAN4, GDPD2, FGF7, WDR87, SLC10A1, TMC1, AKAP19, PXT1, PCDH8, GUCA2A, FABP9, KMO, NLRP10, PRSS12, PRRG3, ABCB5, TNXB, IL33, SLC4A1, CDKAL1, OSTN, ITGB6, NLRP7, LYVE1, CHRNA4, AMPH, B3GAT2, PRAC1, MAGEE2, CFTR, HBD, CATSPERT, SULT1B1, TNFSF15, NPIPB13, MAB21L3, NT5C1A, PHF24
Column: Supplementary_Data1.xlsx-Table_S1_DEGs_list-Unnamed_0

Genes (10): IL33, STAB2, TNFSF15, ITGB6, HBD, LYVE1, FGF7, CFTR, SLC4A1, ABCB5
Column: Supplementary_Data2.xlsx-Table_S2_hub_gene_rank_based_on-Unnamed_1

Paper: PMC11668130
